Paper: PMC8418189
Source: Rummagene, which extracts columns of genes from supplementary tables. Genes are given as human symbols even where the study used another organism, and not in the table's order.

Column: Table_1.DOCX-2-Gene_symbol
Caption: trimester (Figures 3D,E), which was confirmed with microarray data from the developing human pancreas (**Supplementary Table 3**)  List of genes for pancreatic stellate cell markers and associated notch signaling expressed during human fetal pancreatic development  Click here for additional data file
Genes (8): DES, GFAP, HES1, JAG1, NES, NOTCH1, NOTCH2, VIM
